Source: Rummagene, which extracts columns of genes from supplementary tables. Genes are given as human symbols even where the study used another organism, and not in the table's order.

Genes (92): SOD2, GBA1, LAMP2, FTH1, CDH13, NQO1, IMPDH1, CRYAB, ACADVL, PRDX3, PRDX6, CCN2, PPP1R13L, ANXA5, GFRA1, CAVIN2, STMN1, KRT8, MAP1B, ARL8B, TES, NCSTN, MXRA5, PTGIS, CTHRC1, MAP3K20, DNASE2, SEPTIN7, PDE1C, COL12A1, B2M, PPME1, LGMN, RAC2, GLRX, DPYSL3, SGSH, GLS, EFEMP2, FUCA1, ANXA1, FAP, HSPA9, NT5C, GBP2, BST1, HSPB7, RECK, ETFA, VAT1L, MYH10, MME, ALYREF, LOX, WNT5A, TNFAIP8, OSBPL8, GPC1, TXNRD1, CRIP1, HSPB6, PLBD2, PDLIM4, STOM, PTX3, LIPA, ENO2, SCPEP1, CTNNB1, EFEMP1, CRABP2, ASAH1, LOXL2, DSP, LAMP1, FBLN2, IGFBP3, EPS8L2, BGN, NPC1, IFITM3, SIAE, PIP5K1C, UCHL1, CRIP2, PTTG1IP, AARSD1, AHNAK2, STIM1, CD63, NASP, GSDME
Column: 41598_2025_11386_MOESM2_ESM.xlsx-Table_S1-Unnamed_1

Genes (208): CD9, SLC3A2, GRPEL1, SDHB, DLST, NDUFS4, SUCLG2, DHCR24, PCK2, CYBRD1, PPME1, DFFA, TIMM13, ITGA2, RAB31, SLC38A2, ENO2, FUCA1, NQO1, NDUFS6, NTM, GPC1, FTH1, SLC25A3, DECR1, ACADM, MRPS17, ANP32A, MRPS23, FAHD1, MDH2, COX6B1, FTL, TIMP3, NIPSNAP1, IGF2BP1, SQOR, SDHA, TOM1L2, CPPED1, GSPT2, ATP5MF, HIBADH, SNTB1, SLC8A1, PDHB, UQCRH, SLC25A1, NDUFS1, COXFA4, NDUFA7, UBL3, CAVIN1, PDGFRA, MME, ICAM1, TMEM256, OSBPL8, ITM2B, HLA-A, RDH10, NDUFA6, PRDX6, SLC30A1, TUFM, NDUFS3, NDUFA9, CTHRC1, CRIP2, SUCLA2, COL6A3, HADHB, JPT2, SFXN1, RAB3A, WNT5A, DCXR, RAB3B, VPS37C, THBS2, MAP3K20, AHNAK2, APLP2, PRKCA, GLS, COX5B, DLD, KCNMA1, TES, PTX3, OR1M1, NDUFA2, COX7A2, MXRA5, ISLR, IGFBP3, NPR3, GLRX, EFEMP1, SLIT3, NDUFA12, APOB, LPCAT2, NDUFA10, ACOT13, ATP5MG, ECHS1, AIFM1, ATP5PF, CYB5R1, MRPS22, HSDL2, PFKP, CAV1, TXNRD1, NDUFB5, MT-CO2, NDUFA8, SLC25A4, SLC7A5, HSPE1, GLMP, NDUFV1, ABHD10, CRYAB, HSPA9, SCO1, COX7C, COX5A, POSTN, ITGA8, OGDH, RETSAT, NDUFA13, MGST1, PACSIN3, ENPP1, PRDX3, ASAH1, ETFB, DNASE2, NAA10, ACADVL, ETFA, GHITM, RECK, PTMA, DPYSL3, MTAP, EPB41L1, SH3BP4, NDUFB4, HLA-B, COX6C, HSPB7, CNTN3, MMP14, SOD2, HADH, SSPN, IDH3G, MYH10, CUL4B, CAVIN3, BST1, TP53I11, PDCD1LG2, CSPG4, DHRS3, ACO2, NDUFB10, PTTG1IP, ACAD9, GNG2, ADAMTS1, MTHFD2, HSD17B10, SSBP1, SCPEP1, HADHA, ADA, COX4I1, CISD1, TSPAN3, CEMIP, TMX4, ANXA5, ALDH7A1, AFG3L2, NDUFB11, ACAA2, NDUFV2, DPP4, STMN1, UCHL1, NDUFAB1, CAVIN2, LIPA, PROCR, NDUFS2, PTGIS, MAP1B, MOXD1, LONP1, NDUFA5, PAFAH1B3, SUCLG1, PITRM1
Column: 41598_2025_11386_MOESM2_ESM.xlsx-Table_S2-Unnamed_1

Genes (98): LBR, ULBP2, MOXD1, ATP6V1G1, SH3BP4, PI16, PPME1, ATP6V1D, TARDBP, SLC38A2, VAT1, HSPB8, CSPG4, LIN54, IGF2R, TXNRD1, RFC1, NQO1, ANXA7, ANXA1, CADM1, VLDLR, THBS2, MMP14, EZR, COL12A1, RAB3B, ENPP1, CRIP2, ATL1, GPC1, CTHRC1, PIP4P2, HLA-B, DNASE1L1, APRT, KCNMA1, DPYSL3, GLRX, SNTB1, CEMIP, HBA2, PTTG1IP, GNPNAT1, ASAH1, CDH2, EPB41L1, RECK, SLC8A1, ITGA2, CYBRD1, TES, PTX3, ITGA8, GNG2, TSPAN3, ICAM1, CD9, THBS1, DPP4, HSPB6, SLC30A1, IGFBP5, PRDX6, ANXA5, RDH10, MME, CRYAB, MYH10, CAVIN3, OSBPL8, EPDR1, ITM2B, RAB31, NPR3, LIPA, ISLR, LPCAT2, RETSAT, A2M, GLMP, CAVIN2, ENO2, AHNAK2, SLIT3, PROCR, PTMA, UCHL1, PLP2, APOB, PTGIS, SLC7A5, RAB8B, POSTN, CD99, MAP1B, IGF2BP1, BST1
Column: 41598_2025_11386_MOESM2_ESM.xlsx-Table_S3-Unnamed_1

Paper: PMC12287288
